Paper: PMC9200861
Source: Rummagene, which extracts columns of genes from supplementary tables. Genes are given as human symbols even where the study used another organism, and not in the table's order.

Column: 41598_2022_Article_14554.nxml--Gene
Caption: play in the HCC more deeply, we applied univariate Cox regression analysis and received **1**  Univariate Cox Regression Analysis of DEGs in The Cancer Genome AtlasABCC1AKR1C1AKR1C2AKR1C3EMC2FTH1FTLG6PDGPX2HMOX1MT3NNMTNQO1PGDPRDX1SLC2A1SQSTM1SRXN1TXNRD1
Genes (19): TXNRD1, SRXN1, HMOX1, SQSTM1, AKR1C3, FTL, MT3, AKR1C1, GPX2, AKR1C2, NNMT, G6PD, PRDX1, SLC2A1, NQO1, EMC2, FTH1, PGD, ABCC1
